Paper: PMC12355846
Source: Rummagene, which extracts columns of genes from supplementary tables. Genes are given as human symbols even where the study used another organism, and not in the table's order.

Column: 12967_2025_Article_6892.nxml-Table_2-Modification_Sites
Genes (15): FBXL19 HECTD1 MDM2 MKRN1 OGA OGT SYVN1 UBE2B UBE2E3 USP11 USP13 USP14 USP18 USP3 USP30
